Gene lists read by software from the paper's tables and supplementary files (Rummagene). Names were converted to human gene symbols, whatever the organism studied; row order is not kept.

Genes (64): AKR1C2, ALDH18A1, AMPD2, AP4B1, AP4E1, AP4M1, AP4S1, AP5Z1, ARL6IP1, ARSI, ATL1, ATP13A1, B4GALNT1, BSCL2, CAPN1, CPT1C, CYP2U1, CYP7B1, DDHD1, DSTYK, ENTPD1, ERLIN1, ERLIN2, FA2H, FARS2, FLRT1, GBA2, GJC2, HSPD1, IBA57, KIF1A, KIF1C, KIF5A, L1CAM, LCOR, MAG, MARS1, NIPA1, NT5C2, PGAP1, PLP1, PNPLA6, RAB3GAP2, REEP1, REEP2, RTN2, SLC16A2, SLC33A1, SPART, SPAST, SPG11, SPG21, SPG7, TECPR2, TFG, UBAP1, UCHL1, USP8, VPS37A, WASHC5, WDR48, ZFR, ZFYVE26, ZFYVE27
Column: 40348_2021_122_MOESM2_ESM.xlsx-Tabelle1-Known_HSP_genes
Caption: in all three affected family members, only variants with a minor allele frequency < 0.000**1**  Additional file 2

Genes (13): CCDC57, CRX, DBH, DSTYK, EYA3, HSF5, MECOM, POGZ, RNF180, SEMA3G, SMOX, SPAG17, TOMM70
Column: 40348_2021_122_MOESM3_ESM.xlsx-Tabelle1-Gene
Caption: subsequent filtering, we identified 13 heterozygous variants segregating between father and sons (Suppl. Table **2**)  Additional file 3

Paper: PMC8490499
